Gene lists read by software from the paper's tables and supplementary files (Rummagene). Names were converted to human gene symbols, whatever the organism studied; row order is not kept.

Genes (10): C2, C3, PLAC8, C7, C5, C6, C4A, C12orf57, SUPT20H, C9
Column: sciadv.ady4294_sm.pdf-22-Cat_10_mol

Paper: PMC12700193
